Paper: PMC8786887
Gene lists read by software from the paper's tables and supplementary files (Rummagene). Names were converted to human gene symbols, whatever the organism studied; row order is not kept.

Column: 41419_2022_Article_4523.nxml--Gene_name
Caption: and their dysfunction is linked to psoriasis [100]. Early studies observed that more than **2**  Characteristics of microRNAs regulating keratinocytes in psoriasisCDKN2B, SOCS1PPP6cSTK40TRAF6, EGFR, NUMB, FERMT1PTENSFMBT1FGFR2, USP2, AKT3hTERTMLK3TLR4, AKT3CD276GRHL2CTNNB1K17Ang-1IL-6
Genes (7): VEGFA, TNIP1, IFI27, TNFAIP3, CARD14, TRAF3IP2, AP1S3

Column: 41419_2022_Article_4523.nxml--Target_gene
Genes (9): CD276, IL6, GRHL2, STK40, KRT17, MAP3K11, PTEN, SFMBT1, CTNNB1
